Paper: PMC8425838 (part 3 of 3)
Source: Rummagene, which extracts columns of genes from supplementary tables. Genes are given as human symbols even where the study used another organism, and not in the table's order.

Column: painreports-6-e950-s001.xlsx-Table_4-Unnamed_117
Caption: SUPPLEMENTARY MATERIAL
Genes (20): ABI2, ATP2A2, CREB1, DDR2, EPHA4, GRIK3, GRIN1, HIF1A, ID1, IRF4, JARID2, MACF1, MAPK14, MYO9A, NFATC3, RAB11FIP1, RGS17, RUNX3, SLC10A7, TBL1XR1

Column: painreports-6-e950-s001.xlsx-Table_4-Unnamed_118
Caption: SUPPLEMENTARY MATERIAL
Genes (20): ABI2, CAPN10, COL3A1, COL4A2, CX3CL1, DLC1, DLG5, DYNC1I1, FUBP1, HRK, ITGA4, LRIG2, NFE2L1, NR1D2, RDX, SKI, SLIT3, SNX9, THBS1, UTRN

Column: painreports-6-e950-s001.xlsx-Table_4-Unnamed_119
Caption: SUPPLEMENTARY MATERIAL
Genes (20): APPL1, BCL2L2, BMPR1A, CHD7, CX3CL1, EPHA4, FBXW7, FGD6, HNRNPA2B1, ITGA6, MYO5A, NFE2L1, NUCKS1, PDGFRA, PHIP, SYT2, TCF7L2, TENM4, TMCC1, WWP2

Column: painreports-6-e950-s001.xlsx-Table_4-Unnamed_120
Caption: SUPPLEMENTARY MATERIAL
Genes (19): AGO1, BCL2, CLOCK, FBN1, IL13, KIT, KLF7, KMT2A, LRP6, ONECUT2, PELI2, PPP1R9B, PPP6C, RDX, TBC1D30, TGFBR2, TMEM64, WASF2, XPR1

Column: painreports-6-e950-s001.xlsx-Table_4-Unnamed_121
Caption: SUPPLEMENTARY MATERIAL
Genes (18): ABL2, ADAMTS9, BCL11B, BCL2L1, C1GALT1, CADM1, CRY2, DNM1L, EEF2K, ENPP5, GRIN2B, MAT2A, MECP2, PAX3, PUM2, RAB14, RASGRP1, TBL1XR1

Column: painreports-6-e950-s001.xlsx-Table_4-Unnamed_122
Caption: SUPPLEMENTARY MATERIAL
Genes (18): CCDC88A, CDC42, CHL1, CLOCK, CX3CL1, FNIP2, ID1, IGFBP3, ITGAV, ITGB3, NACC2, RAB11FIP1, RHOA, ROBO1, SOX4, SPRED1, TCF7L2, ZHX3

Column: painreports-6-e950-s001.xlsx-Table_4-Unnamed_123
Caption: SUPPLEMENTARY MATERIAL
Genes (17): APP, ATP2B2, CHL1, CHST1, COL4A2, DDX5, DMD, KCNC3, MYLIP, PRNP, PTEN, RDX, RHOA, SLC8B1, TBC1D20, TFAP2B, VEGFA

Column: painreports-6-e950-s001.xlsx-Table_4-Unnamed_124
Caption: SUPPLEMENTARY MATERIAL
Genes (18): ACSL3, ATP2B2, CHRNA7, CX3CL1, DLL1, ENTPD7, F3, HIF1A, KIF1A, KIF23, NUCKS1, SLC23A2, SPTBN2, SRCIN1, TENM4, TRPC3, VEGFA, YWHAZ

Column: painreports-6-e950-s001.xlsx-Table_4-Unnamed_125
Caption: SUPPLEMENTARY MATERIAL
Genes (19): ATP7A, ATXN3, CAPN10, CD274, CHRNA7, F3, INSM1, JARID2, N4BP2L2, NFATC3, OSR1, PKD2, RAB14, RASGRP1, SKI, SLC8B1, STK38, TGFBR2, WNT11

Column: painreports-6-e950-s001.xlsx-Table_4-Unnamed_126
Caption: SUPPLEMENTARY MATERIAL
Genes (18): ACSL3, CADM1, CCNY, DGKD, EEF2K, ELAVL4, ERCC6, IL10, MYO5A, NDNF, PAFAH1B1, PDGFRA, RS1, SLC8B1, TGFB2, TMOD1, TRPC3, YY1

Column: painreports-6-e950-s001.xlsx-Table_4-Unnamed_127
Caption: SUPPLEMENTARY MATERIAL
Genes (18): CDC42SE2, COG3, ENTPD5, FBXW7, FGF2, FMN2, HEG1, MAP3K2, MECP2, OXSR1, PDS5B, PITPNA, RORA, TGFBR3, THBS1, TRAF3, UBE2N, WDTC1

Column: painreports-6-e950-s001.xlsx-Table_4-Unnamed_128
Caption: SUPPLEMENTARY MATERIAL
Genes (19): AGFG2, BTRC, CDK6, CYTH3, DLG5, F3, ITGAV, MACF1, MYO5A, NETO2, NPNT, RIOK3, ROBO2, SLC30A1, SLC8B1, SRCIN1, TGFBR1, TGFBR2, YTHDF3

Column: painreports-6-e950-s001.xlsx-Table_4-Unnamed_129
Caption: SUPPLEMENTARY MATERIAL
Genes (16): ADAM17, ANKRD13B, APPL1, ATG14, BMPR1A, COPS2, EEF2K, ERBB3, GREM2, LDLRAD4, LMTK2, LRP6, MGLL, PDGFRA, PPP1R13L, RRAGD

Column: painreports-6-e950-s001.xlsx-Table_4-Unnamed_130
Caption: SUPPLEMENTARY MATERIAL
Genes (17): ARL6IP1, COL1A2, FMN2, FNIP1, LMTK2, NDST1, PELI2, PPP1R9B, RGMA, SALL4, SHROOM2, SMAD2, SPEN, SRCIN1, TOMM34, VAV3, ZHX3

Column: painreports-6-e950-s001.xlsx-Table_4-Unnamed_131
Caption: SUPPLEMENTARY MATERIAL
Genes (16): AGO1, APLN, CNTNAP2, DERL2, FZD4, LRP6, NFE2L1, PAX3, PPP1R9B, PTPRJ, PUM1, SIX4, SLC7A11, SYAP1, TRIM71, UBE2V2

Column: painreports-6-e950-s001.xlsx-Table_4-Unnamed_132
Caption: SUPPLEMENTARY MATERIAL
Genes (17): ARSB, CNTNAP2, DLC1, DNM1L, FUBP1, GRAMD1B, GRIN2B, MAPK14, NCOR1, NPTX1, PDGFRA, SRCIN1, TFAM, TGFB2, TGFBR1, TLR4, WNT3A

Column: painreports-6-e950-s001.xlsx-Table_4-Unnamed_133
Caption: SUPPLEMENTARY MATERIAL
Genes (15): APPL1, BCL2, BCL2L1, CASP3, CLOCK, DMD, EPHB3, IRF1, JARID2, PAK3, SLC6A8, TASOR, TFAP2B, THBS1, USP25

Column: painreports-6-e950-s001.xlsx-Table_4-Unnamed_134
Caption: SUPPLEMENTARY MATERIAL
Genes (17): AKT3, APPL1, CREB1, DLL1, HAP1, INSM1, NPNT, PLEKHA1, RAB11FIP1, RDX, ROBO1, RORA, SCAMP5, SLC35E1, TENM4, TGFB2, TGFBR3

Column: painreports-6-e950-s001.xlsx-Table_4-Unnamed_135
Caption: SUPPLEMENTARY MATERIAL
Genes (17): APP, APPL1, CCDC88A, DLC1, DMD, FEM1B, HIPK1, IGF1, IL10, KLF7, OSR1, PITPNC1, RNF4, RUNX3, SHROOM2, THBS1, ULK1

Column: painreports-6-e950-s001.xlsx-Table_4-Unnamed_136
Caption: SUPPLEMENTARY MATERIAL
Genes (17): ARRDC3, ATP2A2, ATXN1, BCL11B, CAPN10, CDK6, CHD7, CX3CL1, FA2H, IGF1, ITGB3, NDNF, PAFAH1B1, PRKAR2A, STK38, TASOR, TGFA

Column: painreports-6-e950-s001.xlsx-Table_4-Unnamed_137
Caption: SUPPLEMENTARY MATERIAL
Genes (17): APPL1, ARSB, CASK, CCNY, CHRNA7, CLTC, DLG5, DNM1, FZD4, GRIN1, HIF1A, RICTOR, SCAMP5, SIX4, VAV3, WWP2, YY1

Column: painreports-6-e950-s001.xlsx-Table_4-Unnamed_138
Caption: SUPPLEMENTARY MATERIAL
Genes (17): BMPR1A, CSMD1, DAGLA, ESYT2, FEM1B, FUBP1, MAML1, MAP3K2, MBD2, MECP2, MTSS2, NACC2, RDX, SESTD1, SHROOM2, SPEN, TOR1AIP2

Column: painreports-6-e950-s001.xlsx-Table_4-Unnamed_139
Caption: SUPPLEMENTARY MATERIAL
Genes (17): AGO1, ATP7A, BCL6, BRSK2, CDC42SE2, CLTC, CPEB1, CRY2, ITGAV, KCNJ6, KIF13A, LMTK2, RIOK3, TLR4, TMOD2, UBE2L3, USP3

Column: painreports-6-e950-s001.xlsx-Table_4-Unnamed_140
Caption: SUPPLEMENTARY MATERIAL
Genes (17): ACAP2, AGFG1, AP3M1, APP, ARSB, BMP2K, ITGA6, KCNJ10, KDM5B, MAPK1, PPP1R9B, ROBO2, RORA, SPIRE1, SYT11, TGFBR2, TOR1AIP2

Column: painreports-6-e950-s001.xlsx-Table_4-Unnamed_141
Caption: SUPPLEMENTARY MATERIAL
Genes (16): ATXN1, BRSK2, DMD, DNM1L, FBN1, GRIN1, LDLRAD4, MAPK14, MAT2A, NEO1, RSF1, RUNX3, SCN4B, SMAD2, SORT1, VAV3

Column: painreports-6-e950-s001.xlsx-Table_4-Unnamed_142
Caption: SUPPLEMENTARY MATERIAL
Genes (16): ATG16L1, ATP7A, HMGA2, ITGA6, MAPK1, MFHAS1, NDFIP2, NETO2, OSR1, RASGRP1, SALL3, SCN4B, SENP2, SMAD2, TGIF1, USP3

Column: painreports-6-e950-s001.xlsx-Table_4-Unnamed_143
Caption: SUPPLEMENTARY MATERIAL
Genes (14): APLN, APP, BCL2L11, CPEB4, ELN, FA2H, KLHL21, MAPK14, NETO1, NPTN, PKD2, STK24, TCF7L2, TENM4

Column: painreports-6-e950-s001.xlsx-Table_4-Unnamed_144
Caption: SUPPLEMENTARY MATERIAL
Genes (15): ADAM17, BMPR2, CXADR, EEF2K, IFT56, IL13, LIN28A, OSR1, PLXND1, PRRX1, PTPRJ, SCN8A, TBL1XR1, VAV3, WDTC1

Column: painreports-6-e950-s001.xlsx-Table_4-Unnamed_145
Caption: SUPPLEMENTARY MATERIAL
Genes (15): APP, BCL2L11, BRSK2, CAPN10, COG3, FBXW7, HMGA2, MAPK1, NDNF, NPTN, NPTX1, RGMA, SETD7, SIK1, SRCIN1

Column: painreports-6-e950-s001.xlsx-Table_4-Unnamed_146
Caption: SUPPLEMENTARY MATERIAL
Genes (15): APBA1, CYLD, DGKI, EEF2K, F3, FGF2, FZD4, KLF7, MFHAS1, NDFIP2, NHLRC1, OGT, PAX3, RUNX3, SALL4

Column: painreports-6-e950-s001.xlsx-Table_4-Unnamed_147
Caption: SUPPLEMENTARY MATERIAL
Genes (14): APLN, ARHGEF26, BCL2, CPEB1, DNM1, LARP1, LMTK2, MAPK14, MCC, MMP16, PRNP, ROBO2, RRAGD, TGFBR1

Column: painreports-6-e950-s001.xlsx-Table_4-Unnamed_148
Caption: SUPPLEMENTARY MATERIAL
Genes (15): ADAM17, BAK1, BCL2, HRK, KLHL21, LARP1, NACC2, PDGFRA, PIK3R1, PPP1R9B, PUM1, SLC30A1, TFAP2B, TRIM71, WNT11

Column: painreports-6-e950-s001.xlsx-Table_4-Unnamed_149
Caption: SUPPLEMENTARY MATERIAL
Genes (15): DMD, ERBB4, ERCC6, HEG1, IL10, IL13, ITGAV, KCNC3, KLF7, MAPK1, SKI, SRCIN1, TLR4, TMEM33, WEE1

Column: painreports-6-e950-s001.xlsx-Table_4-Unnamed_150
Caption: SUPPLEMENTARY MATERIAL
Genes (15): CPEB3, DCX, ITGA6, MAPK1, MYO9A, N4BP2L2, ONECUT2, PTEN, SH3RF3, SHROOM2, SMAD2, SNAP25, STK24, STRADB, TGFBR3

Column: painreports-6-e950-s001.xlsx-Table_4-Unnamed_151
Caption: SUPPLEMENTARY MATERIAL
Genes (14): ADAMTS9, BMPR2, CAPN10, CHRNA7, FBN1, HIP1, NHLRC1, PPP1R9B, PSD3, RICTOR, SQSTM1, STK24, THBS1, VSX1

Column: painreports-6-e950-s001.xlsx-Table_4-Unnamed_152
Caption: SUPPLEMENTARY MATERIAL
Genes (14): ATG16L1, CNTNAP1, ELFN2, ERBB4, LRIG2, PLAGL2, RAB11FIP1, RASGRP1, RGMA, SCN1A, SIX4, TGFB2, THBS1, UBE2L3

Column: painreports-6-e950-s001.xlsx-Table_4-Unnamed_153
Caption: SUPPLEMENTARY MATERIAL
Genes (14): BCL2, BCL2L11, BMPR2, CDK6, CPEB2, CRY2, CSRNP3, DLC1, HOXA9, MCC, OSBPL8, PIK3R1, SIX4, SYT2

Column: painreports-6-e950-s001.xlsx-Table_4-Unnamed_154
Caption: SUPPLEMENTARY MATERIAL
Genes (14): CADM3, CHD7, ERO1A, HMGA1, KMT2A, MFHAS1, PAX3, PIK3R1, RORA, SCN4B, TBL1XR1, TGIF1, THBS1, XPR1

Column: painreports-6-e950-s001.xlsx-Table_4-Unnamed_155
Caption: SUPPLEMENTARY MATERIAL
Genes (13): ADAM17, AJUBA, CNTNAP1, FEM1B, GRIN1, HOMER1, LGR4, MCC, PLEKHA1, PPP1R3B, SCN4B, TGFBR1, TRPC3

Column: painreports-6-e950-s001.xlsx-Table_4-Unnamed_156
Caption: SUPPLEMENTARY MATERIAL
Genes (13): APBA1, BRSK2, CDK6, FBXW7, ITGA4, MAPK14, NETO1, OSR1, PAFAH1B1, PHIP, RAB11B, VEGFA, WNT11

Column: painreports-6-e950-s001.xlsx-Table_4-Unnamed_157
Caption: SUPPLEMENTARY MATERIAL
Genes (13): ACAP2, BAK1, CAPN10, CDC42SE2, CRK, F3, HAP1, HIF1A, IL13, NEO1, NPTX1, RASGRP1, SLC25A24

Column: painreports-6-e950-s001.xlsx-Table_4-Unnamed_158
Caption: SUPPLEMENTARY MATERIAL
Genes (13): BRSK2, GABPA, GREM2, HEG1, LRIG2, PLXNA2, RRAGD, SCAMP5, SLC8B1, STAU2, TRPC3, YY1, ZFPM2

Column: painreports-6-e950-s001.xlsx-Table_4-Unnamed_159
Caption: SUPPLEMENTARY MATERIAL
Genes (13): ABI2, BAK1, BNIP2, DLG5, DLX3, DMD, FBXW7, FMN2, RASGRP1, RICTOR, SIX4, SNAP25, VAV3

Column: painreports-6-e950-s001.xlsx-Table_4-Unnamed_160
Caption: SUPPLEMENTARY MATERIAL
Genes (13): AJUBA, ERBB4, FMN2, KCNK3, LRIG2, MED28, NETO1, NFIX, NHLRC1, OGT, PUM1, SKIL, SLC7A11

Column: painreports-6-e950-s001.xlsx-Table_4-Unnamed_161
Caption: SUPPLEMENTARY MATERIAL
Genes (13): ARHGEF26, BCL6, CALD1, ERBB3, FMN2, HIPK1, LGR4, MAPK1, ONECUT2, SIX4, SKI, SNX30, TOR1AIP2

Column: painreports-6-e950-s001.xlsx-Table_4-Unnamed_162
Caption: SUPPLEMENTARY MATERIAL
Genes (13): BACE1, BAK1, BMPR2, BRSK2, DLG2, GABPA, IRF1, KIF5C, MACF1, NETO2, OGT, PIK3R1, TGFBR3

Column: painreports-6-e950-s001.xlsx-Table_4-Unnamed_163
Caption: SUPPLEMENTARY MATERIAL
Genes (13): ADAM17, BRSK2, FICD, GRIN1, LRRTM1, NPTN, PITPNA, PITPNM2, PPP1R9B, PSD3, SPRED3, SPTBN2, TRIB2

Column: painreports-6-e950-s001.xlsx-Table_4-Unnamed_164
Caption: SUPPLEMENTARY MATERIAL
Genes (13): ARHGEF15, CASK, CRY2, DYNC1I1, ERBB4, FBN1, GRHL1, KCNJ10, KDM6B, LRIG2, MFHAS1, NDST1, SLC30A1

Column: painreports-6-e950-s001.xlsx-Table_4-Unnamed_165
Caption: SUPPLEMENTARY MATERIAL
Genes (13): ARHGEF15, CRY2, DLC1, ERCC6, HEG1, NDFIP2, NR1D2, OSBPL3, PPP3R1, RGMA, SLC6A4, SNAP25, TMEM33

Column: painreports-6-e950-s001.xlsx-Table_4-Unnamed_166
Caption: SUPPLEMENTARY MATERIAL
Genes (12): BACE1, DGKI, DLG5, HAP1, HEG1, KDM2A, MAPK14, NR2C2, SH3RF3, SLC7A11, SPAG1, TMCC1

Column: painreports-6-e950-s001.xlsx-Table_4-Unnamed_167
Caption: SUPPLEMENTARY MATERIAL
Genes (13): ADIPOR2, AJUBA, BACH2, CDC42, CLOCK, DUSP7, FEM1B, FNIP2, HMGA1, RALGPS1, SDC2, SOX4, SQSTM1

Column: painreports-6-e950-s001.xlsx-Table_4-Unnamed_168
Caption: SUPPLEMENTARY MATERIAL
Genes (13): BMPR2, CAMK2A, CHD7, CXADR, ERCC6, ERO1A, HAP1, HMGA2, LMTK2, LRP6, MECP2, PHIP, PRNP

Column: painreports-6-e950-s001.xlsx-Table_4-Unnamed_169
Caption: SUPPLEMENTARY MATERIAL
Genes (13): BCL6, DIO2, GRIN2B, ITGAV, KCNJ10, MFHAS1, MXI1, NEO1, PPP1R9B, SIX2, SOCS6, TGFBR2, TRIM71

Column: painreports-6-e950-s001.xlsx-Table_4-Unnamed_170
Caption: SUPPLEMENTARY MATERIAL
Genes (12): APBA1, BCL2, BTRC, DMD, GABPA, GOLT1B, HIP1, LRIG2, RGMA, SP1, TGFBR2, TNKS2

Column: painreports-6-e950-s001.xlsx-Table_4-Unnamed_171
Caption: SUPPLEMENTARY MATERIAL
Genes (12): ATP2B2, BAK1, BNIP2, COL3A1, CREB1, EFNA5, EZH1, PPP3R1, SMAD7, SOX4, THBS1, VAV3

Column: painreports-6-e950-s001.xlsx-Table_4-Unnamed_172
Caption: SUPPLEMENTARY MATERIAL
Genes (12): ATP7A, COL3A1, CREB1, ERBB3, ERO1A, FCHSD2, FRAS1, NETO1, NR2C2, PLEKHA1, PRRX1, RCAN3

Column: painreports-6-e950-s001.xlsx-Table_4-Unnamed_173
Caption: SUPPLEMENTARY MATERIAL
Genes (12): ABI2, CHD7, DDR2, FNIP2, HIPK1, ILDR2, KDM6B, KLF7, MAPK14, OGT, SLC10A7, SMAD2

Column: painreports-6-e950-s001.xlsx-Table_4-Unnamed_174
Caption: SUPPLEMENTARY MATERIAL
Genes (12): ATG16L1, BCL2L11, COL3A1, CX3CL1, IL13, MAPK1, NPNT, OXSR1, PAFAH1B1, PIK3R1, RAB14, SNAP25

Column: painreports-6-e950-s001.xlsx-Table_4-Unnamed_175
Caption: SUPPLEMENTARY MATERIAL
Genes (11): AGFG1, ARHGEF26, BMPR1A, CRY2, GRHL1, GRIN1, HRK, KDM5B, RDX, SLC7A11, SOX11

Column: painreports-6-e950-s001.xlsx-Table_4-Unnamed_176
Caption: SUPPLEMENTARY MATERIAL
Genes (12): ABI2, CADM1, CLOCK, CYTH1, DMD, NETO2, NR1D2, RASGRP1, RNF152, SIX4, SORT1, TSPAN2

Column: painreports-6-e950-s001.xlsx-Table_4-Unnamed_177
Caption: SUPPLEMENTARY MATERIAL
Genes (12): ADAMTS9, BCL2L11, DLG5, GREM2, GRIN1, KIF23, LRIG2, NRIP1, SLC7A14, SPRED3, TLR4, VEGFA

Column: painreports-6-e950-s001.xlsx-Table_4-Unnamed_178
Caption: SUPPLEMENTARY MATERIAL
Genes (12): ARRDC3, ATP2B2, EFNA5, FZD4, NETO1, NPTX1, PLEKHA1, RECK, SDC2, TBC1D20, TGFBR2, TMEM33

Column: painreports-6-e950-s001.xlsx-Table_4-Unnamed_179
Caption: SUPPLEMENTARY MATERIAL
Genes (12): ACSL3, CDC42SE2, CHRNA7, CLOCK, CRY2, CXADR, FBXW7, FZD4, HEG1, KIT, SH3RF3, STAU2

Column: painreports-6-e950-s001.xlsx-Table_4-Unnamed_180
Caption: SUPPLEMENTARY MATERIAL
Genes (12): ADAM17, BACE1, COG3, COL4A3, GM2A, IL13, JARID2, LGR4, LNPEP, RECK, SLC6A11, TMEM106B

Column: painreports-6-e950-s001.xlsx-Table_4-Unnamed_181
Caption: SUPPLEMENTARY MATERIAL
Genes (11): ARHGEF15, CHRNA7, CX3CL1, EEF2K, ELAVL4, EPHB3, IRF4, NPTN, RALGPS1, SHISA6, SIX2

Column: painreports-6-e950-s001.xlsx-Table_4-Unnamed_182
Caption: SUPPLEMENTARY MATERIAL
Genes (12): BCL2, BRSK2, FNIP1, HAP1, HIP1, MECP2, NETO2, NR1D2, RORA, TGFBR2, TNKS2, WASF2

Column: painreports-6-e950-s001.xlsx-Table_4-Unnamed_183
Caption: SUPPLEMENTARY MATERIAL
Genes (12): ADAMTS9, ATG14, CAMK2A, COL3A1, FICD, HAP1, HOMER1, LRRTM1, MGLL, OGT, PPP3R1, THBS1

Column: painreports-6-e950-s001.xlsx-Table_4-Unnamed_184
Caption: SUPPLEMENTARY MATERIAL
Genes (12): ANKRD13B, CHL1, DLL1, DUSP7, FGF2, MYO5A, OSBPL8, PLEKHA1, PPARGC1B, PRRX1, SYT11, TCF7L2

Column: painreports-6-e950-s001.xlsx-Table_4-Unnamed_185
Caption: SUPPLEMENTARY MATERIAL
Genes (12): ABI2, ADIPOR2, CDK6, CNTNAP1, DGKI, FNIP1, ITGB3, PRRX1, SCAMP5, SOCS6, SOX4, SRCIN1

Column: painreports-6-e950-s001.xlsx-Table_4-Unnamed_186
Caption: SUPPLEMENTARY MATERIAL
Genes (12): ACAP2, ATP2B2, CAV2, CYLD, HIF1A, HIPK3, KDM5B, KDM6B, LMTK2, PIK3R1, RAB14, SLIT3

Column: painreports-6-e950-s001.xlsx-Table_4-Unnamed_187
Caption: SUPPLEMENTARY MATERIAL
Genes (11): AKT3, BAK1, CHRNA7, DMD, GRIN1, HOMER1, IRF4, KLF10, SKIL, STYX, TGFB2

Column: painreports-6-e950-s001.xlsx-Table_4-Unnamed_188
Caption: SUPPLEMENTARY MATERIAL
Genes (11): BCL2L11, BCL6, DOT1L, EFNA5, GRAMD1B, HRK, IL13, KPNA4, RS1, SPTBN2, TOB1

Column: painreports-6-e950-s001.xlsx-Table_4-Unnamed_189
Caption: SUPPLEMENTARY MATERIAL
Genes (12): CX3CL1, DNM1L, ERBB4, GRHL1, IGFBP3, LGR4, MTF1, MYO10, NPNT, RECK, RNF152, THBS1

Column: painreports-6-e950-s001.xlsx-Table_4-Unnamed_190
Caption: SUPPLEMENTARY MATERIAL
Genes (12): ADIPOR2, CADM1, CHD7, HIPK3, HMGA2, IRF4, ITGB3, MAPK1, OSR1, PLEKHA1, TMEM106B, TNRC6A

Column: painreports-6-e950-s001.xlsx-Table_4-Unnamed_191
Caption: SUPPLEMENTARY MATERIAL
Genes (11): ADAMTS9, BCL2L11, FEM1B, GREM2, ITGAV, KDM5B, MECP2, NR1D2, SLC25A24, SOX11, VEGFA

Column: painreports-6-e950-s001.xlsx-Table_4-Unnamed_192
Caption: SUPPLEMENTARY MATERIAL
Genes (11): ADIPOR2, BMPR2, CAMK2A, CLOCK, DLG5, INSM1, MGLL, NETO1, PITPNC1, PLAT, TMEM64

Column: painreports-6-e950-s001.xlsx-Table_4-Unnamed_193
Caption: SUPPLEMENTARY MATERIAL
Genes (11): APPL1, ATP7A, ATXN1, CDC42SE2, FBXL3, MFHAS1, MGLL, MYO5A, NPTN, NPTX1, SOX4

Column: painreports-6-e950-s001.xlsx-Table_4-Unnamed_194
Caption: SUPPLEMENTARY MATERIAL
Genes (11): BCL11B, CAV2, CHD7, COL2A1, FNIP1, MCC, MGLL, PPARGC1B, ROBO2, STAU2, TMEM64

Column: painreports-6-e950-s001.xlsx-Table_4-Unnamed_195
Caption: SUPPLEMENTARY MATERIAL
Genes (11): ADAM17, APPL1, BCL6, CASK, EPN2, FA2H, HEG1, LGR4, NHLRC1, PIK3R1, PPP3R1

Column: painreports-6-e950-s001.xlsx-Table_4-Unnamed_196
Caption: SUPPLEMENTARY MATERIAL
Genes (10): ARHGEF15, CXADR, DMD, FRAS1, KMT2A, NHLRC1, OGT, PPARGC1B, PSME3, SLC35E2B

Column: painreports-6-e950-s001.xlsx-Table_4-Unnamed_197
Caption: SUPPLEMENTARY MATERIAL
Genes (11): ARHGEF26, BCL2, BNIP2, BRSK2, CYTH1, KMT2A, LNPEP, MORN4, OGT, STYX, TMC7

Column: painreports-6-e950-s001.xlsx-Table_4-Unnamed_198
Caption: SUPPLEMENTARY MATERIAL
Genes (11): APBA1, ERBB4, FICD, FNIP1, FREM2, HNRNPA2B1, KIF5A, PAFAH1B1, RICTOR, SDC3, SESTD1

Column: painreports-6-e950-s001.xlsx-Table_4-Unnamed_199
Caption: SUPPLEMENTARY MATERIAL
Genes (10): BCL6, CNTNAP2, CPEB1, CYLD, ERBB4, GRIN1, INSM1, KCNJ6, MAPK14, TNRC6A

Column: painreports-6-e950-s001.xlsx-Table_4-Unnamed_200
Caption: SUPPLEMENTARY MATERIAL
Genes (10): DUSP7, FUBP1, HS2ST1, KLF10, MBD2, NUCKS1, RUNX3, SHROOM2, SNX27, SYT11

Column: painreports-6-e950-s001.xlsx-Table_4-Unnamed_201
Caption: SUPPLEMENTARY MATERIAL
Genes (10): ABI2, ATG16L1, ATXN1, CAMKK2, ERCC6, NPTX1, PLEKHA1, SALL3, SNX27, TOB1

Column: painreports-6-e950-s001.xlsx-Table_4-Unnamed_202
Caption: SUPPLEMENTARY MATERIAL
Genes (10): CALD1, DCX, DIO2, FBN1, OSR1, PBX3, PPP1R13L, PRRX1, SOCS6, STAU2

Column: painreports-6-e950-s001.xlsx-Table_4-Unnamed_203
Caption: SUPPLEMENTARY MATERIAL
Genes (10): APPL1, BACE1, GJA3, MECP2, MFN1, OGT, SKIL, SLIT3, TET2, YWHAZ

Column: painreports-6-e950-s001.xlsx-Table_4-Unnamed_204
Caption: SUPPLEMENTARY MATERIAL
Genes (9): BAK1, CLOCK, CLTC, FUBP1, LRIG2, NETO1, NPNT, OGT, UBE2L3

Column: painreports-6-e950-s001.xlsx-Table_4-Unnamed_205
Caption: SUPPLEMENTARY MATERIAL
Genes (10): CDC42SE2, CHD7, DOT1L, ELAVL4, ELN, HMGA2, HRK, KDM5B, LRRC55, ONECUT2

Column: painreports-6-e950-s001.xlsx-Table_4-Unnamed_206
Caption: SUPPLEMENTARY MATERIAL
Genes (9): ADIPOR2, BRSK2, CRY2, ERBB4, FZD4, GJA3, KDM5B, N4BP2L2, STK40

Column: painreports-6-e950-s001.xlsx-Table_4-Unnamed_207
Caption: SUPPLEMENTARY MATERIAL
Genes (9): CHRNA7, COL27A1, ITGAV, MECP2, NDFIP2, NDST1, STK24, TMEM64, UBE2N

Column: painreports-6-e950-s001.xlsx-Table_4-Unnamed_208
Caption: SUPPLEMENTARY MATERIAL
Genes (8): ATXN1, BACE1, CASK, LRRC55, LRRTM1, MAPK14, ONECUT2, SOX11

Column: painreports-6-e950-s001.xlsx-Table_4-Unnamed_209
Caption: SUPPLEMENTARY MATERIAL
Genes (7): BAK1, BCL11B, BMPR2, CRY2, DCX, HIPK1, NPTN

Column: painreports-6-e950-s001.xlsx-Table_4-Unnamed_210
Caption: SUPPLEMENTARY MATERIAL
Genes (7): DGKE, ERBB4, GREM2, LGR4, MFHAS1, MGLL, NPTN

Column: painreports-6-e950-s001.xlsx-Table_4-Unnamed_211
Caption: SUPPLEMENTARY MATERIAL
Genes (7): ARHGEF15, HMGA1, KCNC3, KMT2A, MCC, NETO1, PPARGC1B

Column: painreports-6-e950-s001.xlsx-Table_4-Unnamed_212
Caption: SUPPLEMENTARY MATERIAL
Genes (7): ARHGEF15, HAP1, HEG1, MAPK1, NDST1, PPP3R1, TAPT1

Column: painreports-6-e950-s001.xlsx-Table_4-Unnamed_213
Caption: SUPPLEMENTARY MATERIAL
Genes (6): BCL2, HMGA2, IRF1, OGT, PSME3, SLC31A1

Column: painreports-6-e950-s001.xlsx-Table_4-Unnamed_214
Caption: SUPPLEMENTARY MATERIAL
Genes (6): AKT3, BNIP2, CYLD, ERBB4, IPMK, SPTBN2

Column: painreports-6-e950-s001.xlsx-Table_4-Unnamed_215
Caption: SUPPLEMENTARY MATERIAL
Genes (6): ENTPD5, ERBB4, PAFAH1B1, SORT1, SYT11, WDTC1

Column: painreports-6-e950-s001.xlsx-Table_4-Unnamed_216
Caption: SUPPLEMENTARY MATERIAL
Genes (6): IRF4, MBD2, NFE2L1, RUNX3, SLC7A14, SOX11

Column: painreports-6-e950-s001.xlsx-Table_4-Unnamed_217
Caption: SUPPLEMENTARY MATERIAL
Genes (6): ARRDC3, BMPR2, COL2A1, DGKI, MCC, SALL3

Column: painreports-6-e950-s001.xlsx-Table_4-Unnamed_218
Caption: SUPPLEMENTARY MATERIAL
Genes (6): CXADR, GRAMD1B, LRRC55, PRNP, PRRX1, SPTBN2

Column: painreports-6-e950-s001.xlsx-Table_4-Unnamed_219
Caption: SUPPLEMENTARY MATERIAL
Genes (6): APBA1, ILDR2, LRIG2, PRNP, RUNX3, STAU2

Column: painreports-6-e950-s001.xlsx-Table_4-Unnamed_220
Caption: SUPPLEMENTARY MATERIAL
Genes (6): CPEB1, IL13, MFN1, ONECUT2, PPP1R13L, SOX4

Column: painreports-6-e950-s001.xlsx-Table_4-Unnamed_221
Caption: SUPPLEMENTARY MATERIAL
Genes (6): FUBP1, FZD4, NUCKS1, SMAD2, TET2, TRIM71

Column: painreports-6-e950-s001.xlsx-Table_4-Unnamed_222
Caption: SUPPLEMENTARY MATERIAL
Genes (6): BCL2L11, ELAVL4, GRIN1, KDM5B, NDST1, STAU2

Column: painreports-6-e950-s001.xlsx-Table_4-Unnamed_223
Caption: SUPPLEMENTARY MATERIAL
Genes (6): CRY2, HIPK3, MFN1, N4BP2L2, TMEM64, VAV3

Column: painreports-6-e950-s001.xlsx-Table_4-Unnamed_224
Caption: SUPPLEMENTARY MATERIAL
Genes (5): CASK, HAP1, KCNJ10, OXSR1, SNAP25

Column: painreports-6-e950-s001.xlsx-Table_4-Unnamed_225
Caption: SUPPLEMENTARY MATERIAL
Genes (6): DCX, DLG2, DMD, ENTPD5, LMTK2, SLC7A11

Column: painreports-6-e950-s001.xlsx-Table_4-Unnamed_226
Caption: SUPPLEMENTARY MATERIAL
Genes (6): IRF4, LIFR, LRRTM1, PLAT, POU3F3, PTPRD

Column: painreports-6-e950-s001.xlsx-Table_4-Unnamed_227
Caption: SUPPLEMENTARY MATERIAL
Genes (6): AGO3, ATXN1, CRY2, IFT56, KCNJ10, NR1D2

Column: painreports-6-e950-s001.xlsx-Table_4-Unnamed_228
Caption: SUPPLEMENTARY MATERIAL
Genes (6): ATP2A2, COL1A1, COL2A1, GPR157, SHROOM2, TAPT1

Column: painreports-6-e950-s001.xlsx-Table_4-Unnamed_229
Caption: SUPPLEMENTARY MATERIAL
Genes (5): ATP2B2, CALD1, ERO1A, NRIP1, TFAP2B
